Paper: PMC13762407
Source: Rummagene, which extracts columns of genes from supplementary tables. Genes are given as human symbols even where the study used another organism, and not in the table's order.

Column: v1.xml-Table_1-Gene_Locus
Genes (23): APOE CYP1B1 COMT CYP1A1 CYP19A1 ESR1 CYP3A7 MTHFR MTR CYP17A1 SULT1A1 NQO1 GSTP1 COL1A1 PEMT F2 SHBG UGT2B15 VDR ESR2 F5 SOD2 MTRR
